Paper: PMC13506332 (part 1 of 4)
Source: Rummagene, which extracts columns of genes from supplementary tables. Genes are given as human symbols even where the study used another organism, and not in the table's order.

Column: 41590_2026_2596_MOESM7_ESM.xlsx-Supplementary_Table_4b-Unnamed_1
Genes (492): NPC1, PTGDR, SYNE2, MARCKSL1, ACTG1, CLIC3, TRAF3IP3, SLCO4C1, FGR, SPRY2, ARPC2, CD63, RPL36, TBXAS1, CFL1, KLRC4, DOCK8, ZNF276, C1orf21, AGO2, ZEB2, TBX21, CRTAM, PSMB10, RPS14, LEPROTL1, SRGAP3, CD52, CDC42SE1, PLEKHG3, STK10, RNF19A, MS4A1, MAML2, PLAAT4, TCF25, COTL1, PLEKHF1, CISD3, CD8A, CST7, RPLP2, RNF166, PPP2R5C, CD300A, ASCL2, ADAMTS1, HLA-DMA, CTSA, SIGLEC7, CXCR2, RUNX2, NR4A1, RPS29, TGFBR1, GIMAP7, CAMK4, GIMAP4, TNFRSF14, GPSM3, PBXIP1, KLF3, SEL1L3, CARD16, OSBPL5, HLA-DRA, MMP23B, STRBP, S100A4, PXN, PHLDA1, NFKBIZ, RAP1GAP2, RAPGEF6, OXNAD1, SYTL1, PLAC8, TNFAIP3, NFATC2, PLP2, TRAF5, SAMHD1, BIN2, RPL10A, S1PR5, CD2, ANXA6, GSAP, IER5L, NME2, RAC2, PPP1R14B, FKBP11, COL6A2, PYHIN1, OSTF1, TBCD, STK17A, G3BP2, EFHD2, NHERF1, LAG3, RPLP1, RPL28, TMSB10, THEMIS2, CD3E, PFN1, CCL5, JUN, RPS8, LAIR1, RPS5, KIR3DL1, DUSP1, FCRL6, ANXA4, EMP3, CRYBG1, PLEK, RGS10, TAGLN2, GNAQ, ZAP70, TTN, CYTH1, EEF1A1, PTPN18, SH3BP5, ABHD17A, IGFBP7, PPM1L, SORL1, IL32, SOCS1, NKG7, HLA-DPA1, P2RY8, GLUL, CD84, BTG1, ADD3, PSAP, PDCD4, CAPN12, PRF1, RPL39, RPL32, FCRL3, BTG2, SYPL1, RPL8, MIEN1, ARPC4, CX3CR1, FOSB, CYRIB, RGS19, AKR1C3, CSF1, JUND, SELPLG, PIK3R5, NCF1, C12orf75, PPP1R2, LMNA, RASSF4, GNAI2, TSC22D3, PRMT2, RPS9, SPN, XCL2, CAPN2, MDFIC, DENND2D, S100B, SIPA1, PARP15, PTP4A2, ATM, CD96, RPS21, PEBP1, FLNA, GPR171, CD38, LAT, CEP78, KLRC3, TARS3, SAMSN1, TES, LDLRAD4, TCF7, CDKN2D, BTN3A2, TMEM14B, CD74, ATP1B1, TMEM14C, IL7R, TBC1D10C, HSPA1A, GLRX, PPP1R18, STK17B, RBPJ, BIRC3, ARL4C, SUN2, INPP4B, ANXA1, GZMM, LAIR2, PDE4B, PARP8, EEIG1, CD82, ACAP1, SRPK2, ITGAL, RGS1, NDUFB2, HLA-DQB1, KLF2, PTPRE, CD44, PTGER2, MYBL1, HIF1A, SOCS3, RHOBTB3, RIPOR2, LTB, PRKCB, TUBA4A, DHRS7, KLRC1, UBE2F, PTMS, SCML4, MCL1, HMOX2, RPL26, RAP2B, HSP90AB1, GZMA, RPS6KA3, UNC93B1, HLA-C, HSH2D, CD47, MGAT4A, MIF, POFUT4, TPT1, RPL23A, GPR183, AK5, MYOM2, CXCR4, GNLY, STK38, NIBAN1, GNG2, RPS27A, PPP1CA, RHOG, DUSP2, ITPRIP, C1orf162, SASH3, ZNF331, YWHAH, RASGRP2, CASK, SESN1, TBC1D2B, SPON2, ANKRD28, HSPA1B, PABPC1, GRAMD1A, LYAR, LSR, ADAM10, RPS15A, RNF213, AHI1, MTSS1, ZEB1, DZIP3, ITM2A, CAPG, SH3KBP1, EGR1, MYADM, CALM1, GOLIM4, RPL13, FABP5, JUNB, CKLF, TC2N, KRT81, ITGB2, ZFP36, PLEC, GPR141, ITM2C, LYN, TTC38, RAB3GAP1, ZFP36L2, GZMH, GZMK, TENT5C, RAB29, ICAM2, RPL35A, RPL30, S100A10, BHLHE40, RPL34, TLE5, RPS2, HLA-DQA1, DIP2A, KLF6, GATA3, CRIP1, MPZL3, CD6, JCHAIN, DAB2, RCAN3, SSBP3, FXYD5, ATP8B4, ABI3, RPS7, SYNGR1, IGF2R, CAP1, PIK3R1, HLA-DRB5, NMUR1, PGK1, CLNK, PPP1R16B, EML4, ITGAE, CLDND1, MIDN, CARD19, RPLP0, ZNF683, PRSS23, FGFBP2, RPS12, SKIL, MYO1F, RPSA, PLOD1, SIK3, GZMB, SELL, ACTB, AREG, RPS28, ARRB2, CMKLR1, RPL35, GNPTAB, CXCR6, FGL2, AGTRAP, MYL12A, RAP1B, ITGB7, TNFRSF4, VIM, DBI, RPS19, USP28, PKN1, CHST2, YBX3, PFKFB3, MAPRE2, RHOH, SARAF, PTPN4, PTPN22, TSPOAP1, VCL, TNFSF10, PTPN12, TNFRSF18, CYBA, RPL11, FOS, NFKBIA, LPCAT1, FCMR, ADRB2, IFITM1, MYO1G, PRR5, HIPK2, CD69, RHOC, TFDP2, EMB, APMAP, HLA-E, ST3GAL1, SLC7A5, CMTM7, P2RY10, LGALS3, EZR, UCP2, FCER1G, KRT86, IL6ST, CD247, RPL36A, LBH, LGR6, RPL19, OCIAD2, HDDC2, CAPNS1, B2M, RASA3, ITGB1, FCGR3A, S1PR1, RPL18A, RGCC, SYNE1, PTGDS, SEPTIN11, FAM177A1, RPS23, RPS3, TPST2, DUSP4, CXCR3, SLC44A2, DOK2, GNAS, LITAF, ANXA5, MLC1, GABARAPL1, DTHD1, NFKB1, CHPT1, CSK, PRR5L, KLRF1, PDE7A, KLRC2, CTSC, KIR2DL4, RPS18, CHCHD10, SFMBT2, GPR65, TGFBR3, CCND3, ITGAM, RPS27, TXNIP, NCR3, AHR, HLA-DRB1, ARHGEF3, RPS25, RPS24, CTBP2, RASSF1, ARPC5, ADGRG1, XCL1, GK5, ITGA1, LIMD2

Column: 41590_2026_2596_MOESM7_ESM.xlsx-Supplementary_Table_4b-Unnamed_2
Genes (496): MMP23B, EEIG1, LITAF, CARD16, NMUR1, PSAP, COL6A2, RPL8, PSMB10, SAMHD1, CRTAM, GIMAP4, RGS10, GNAQ, RPLP2, IGFBP7, FCGR3A, NPC1, DZIP3, CARD19, CXCR4, PLAC8, SPN, YWHAH, AREG, S100B, B2M, CXCR2, ADAM10, TNFAIP3, CD63, ZFP36L2, LIMD2, TCF7, EEF1A1, RPS27A, EMP3, AHR, INPP4B, PPP1R14B, VIM, STK10, GZMK, LAIR1, ZNF683, ZFP36, RASGRP2, RPS7, GOLIM4, SLCO4C1, S100A10, SYNE2, C12orf75, CST7, TTC38, LAG3, DOCK8, ANXA5, SYTL1, KLRC1, RPS2, EZR, SYNE1, PLEKHF1, FGL2, DHRS7, PLEKHG3, SIGLEC7, ARRB2, ITGB7, EML4, NFKBIA, CFL1, ZAP70, RAP1GAP2, PPM1L, MT-ND2, LAIR2, TSC22D3, SEL1L3, KRT86, MYL12A, RPS25, AKR1C3, MAPRE2, LTB, RPL23A, SRGAP3, USP28, YBX3, ABHD17A, PFKFB3, MIDN, HLA-DMA, SAMSN1, GSAP, CYTH1, CASK, RPLP0, SOCS3, RPL35A, RHOBTB3, CLNK, CHCHD10, CCL5, RPS23, CTSA, LPCAT1, SSBP3, ATM, CHPT1, LYN, RHOH, NHERF1, ACTG1, JUNB, MAML2, PKN1, BTG1, RUNX2, DENND2D, PTPN22, GNPTAB, RNF213, CD3E, ITGB2, RNF19A, G3BP2, MT-ND1, MDFIC, RAP2B, GNG2, EMB, NCR3, CAPN12, SKIL, TC2N, AGTRAP, NFKBIZ, PTPN12, MYO1G, TENT5C, RPL19, HSPA1B, FCMR, SLC44A2, RPS18, TXNIP, UBE2F, DUSP2, CD247, PGK1, TNFRSF14, SASH3, RASA3, BTG2, CISD3, RPS21, TNFRSF18, ANKRD28, RPS5, SUN2, COTL1, FAM177A1, ST3GAL1, MCL1, SIK3, CAMK4, ITM2C, ZEB2, RPL18A, TGFBR1, FCRL3, RPS29, BIRC3, SORL1, CD74, RAB29, MPZL3, FCER1G, DBI, GIMAP7, HLA-DQA1, GZMM, TTN, RPL32, GPR171, GZMA, TBCD, RCAN3, CYBA, UNC93B1, PBXIP1, DIP2A, PRR5L, GZMB, TNFSF10, HLA-DPA1, SOCS1, JCHAIN, IL32, TBXAS1, PRKCB, RPS28, GPR65, LBH, ARL4C, CD44, RASSF4, TNFRSF4, ADGRG1, CD84, CD38, TBX21, CXCR3, ASCL2, LGR6, CAPG, CD2, RPS27, KLF6, RPSA, MYADM, PDCD4, KRT81, SARAF, GABARAPL1, CRIP1, GLRX, SYNGR1, PARP8, ACTB, HLA-DQB1, ABI3, TBC1D2B, JUND, CMTM7, CAP1, XCL1, TSPOAP1, STRBP, DAB2, LGALS3, SPRY2, BIN2, ANXA1, PLP2, PEBP1, CYRIB, CD96, PLEC, CD8A, RASSF1, PTGDS, PIK3R5, ITGA1, TBC1D10C, HSP90AB1, OSBPL5, KIR2DL4, NFATC2, S1PR5, HDDC2, PRSS23, KLRC3, STK38, LDLRAD4, NME2, RPL30, RPL13, PPP1CA, EFHD2, ADRB2, POFUT4, ITPRIP, GPSM3, AHI1, PTPN18, RBPJ, KLRC2, GPR183, MTSS1, ARPC2, RPL34, RPL26, PDE4B, KLF3, CDKN2D, CCND3, HLA-DRB1, ITM2A, RPL35, SLC7A5, MLC1, PFN1, CD52, HLA-E, HMOX2, APMAP, ANXA6, ADD3, ZNF331, KLRC4, PTPN4, HSH2D, MARCKSL1, OSTF1, PPP1R2, OCIAD2, PTGER2, IL7R, IL6ST, PYHIN1, CX3CR1, STK17B, PLEK, RPS8, SCML4, HLA-C, PDE7A, THEMIS2, S100A4, RPS24, ATP1B1, CRYBG1, SRPK2, GRAMD1A, PTMS, FGR, CD82, SFMBT2, ITGAL, UCP2, TPT1, LMNA, CEP78, TPST2, IER5L, NIBAN1, DOK2, PPP2R5C, NCF1, RIPOR2, ARPC5, DUSP4, IGF2R, ZNF276, GNLY, VCL, CXCR6, TLE5, TMSB10, RPS19, NFKB1, MIF, MIEN1, FGFBP2, MGAT4A, SESN1, MS4A1, CSF1, TCF25, TAGLN2, RPL36A, FOS, S1PR1, CAPN2, STK17A, PHLDA1, KLRF1, KIR3DL1, GK5, TRAF5, FXYD5, LAT, TES, TUBA4A, DUSP1, PRR5, PABPC1, C1orf162, CMKLR1, ZEB1, HSPA1A, P2RY10, ANXA4, CD47, PPP1R18, PXN, HIF1A, PPP1R16B, HIPK2, AK5, TRAF3IP3, PRMT2, SIPA1, EGR1, SELPLG, BHLHE40, RGS19, SH3BP5, CALM1, JUN, FCRL6, LSR, GATA3, RPL11, ARHGEF3, HLA-DRB5, FKBP11, GNAS, GNAI2, RPS6KA3, CTSC, FLNA, PIK3R1, RGS1, C1orf21, RNF166, RPLP1, NDUFB2, RAB3GAP1, ACAP1, RPL28, ATP8B4, CKLF, MYOM2, NKG7, RPS12, RAPGEF6, XCL2, RAC2, ITGB1, TGFBR3, RPL39, CDC42SE1, SEPTIN11, CSK, FOSB, GLUL, ICAM2, AGO2, RPL36, SH3KBP1, P2RY8, CLDND1, RPS15A, MYBL1, BTN3A2, ITGAM, OXNAD1, SPON2, PLOD1, RGCC, RPS3, RHOG, CAPNS1, TMEM14C, ARPC4, SELL, RPS14, TARS3, ADAMTS1, CD69, RPL10A, RPS9, PLAAT4, GZMH, LEPROTL1, KLF2, RAP1B, LYAR, CTBP2, PARP15, HLA-DRA, PTP4A2, DTHD1, PTGDR, TMEM14B, MT-ND3, PTPRE, SYPL1, CHST2, RHOC, GPR141, CLIC3, ITGAE, PRF1, FABP5, NR4A1, CD300A, TFDP2, IFITM1, MYO1F, MT-CYB, CD6

Column: 41590_2026_2596_MOESM7_ESM.xlsx-Supplementary_Table_4c-Unnamed_1
Genes (1224): RAB6A, TEC, ANKRD37, FCRL5, COX7A2, PSMB6, EMC7, TAP1, IER5, NDUFS8, BCL2L11, SC5D, UBALD2, WDR45, CCDC144A, SEC11C, BTLA, TENT5A, GMPPB, MYL6, SSR3, STX7, TOP6BL, OPTN, RPS12, SPCS3, ZNF706, TMEM140, TRAK2, BCL2A1, ENC1, CSF2RB, ALG5, COTL1, SMIM14, AHNAK, FAM174A, SARS1, PXK, CREB3L2, GANAB, PREX1, XRN1, CDC42EP3, CPEB4, STX5, P2RY14, IER3IP1, ARCN1, RIN3, BCKDK, VOPP1, TMEM59, CHST12, FNDC3A, CD58, MPST, MTPN, HSPA1A, PLXNC1, RABGAP1L, FCRL1, APLP2, SLC3A2, MANBA, CHST2, SAR1B, TAMALIN, SLC11A1, GNA12, LRRC59, RPN2, OST4, ZNHIT1, BLOC1S2, CCL5, PPP1R16B, CADM1, MS4A1, KCNH8, ATF3, MAPKAPK2, CASP3, ADK, PHPT1, ATP5MG, CALR, NCK2, COMMD3, RCSD1, CARMIL1, NXPE3, RUNX2, ASAH1, CHPF, RPS20, MLKL, ALG13, TXNL4A, SELENOM, PLEKHO1, GOLGB1, CDCA7L, NDUFA1, HDLBP, AGPAT5, NKG7, STT3A, PIP4K2A, TRIM38, WEE1, CD200, NUP58, AARS1, CARS1, GLUL, SNX2, SLC17A9, CASP10, LGALS1, ATP5MK, CNPY2, FKBP2, SLC35B1, IRAK1, SLC33A1, SIK3, NRROS, IQSEC1, TM9SF2, DAP, STX11, RPS6, BAZ2B, PSMB1, CD47, TMEM205, INSR, APOBEC3G, EIF5B, BCL11A, BTG2, TIMP1, LAIR1, CALCOCO1, HLA-DRB5, LHPP, SEC24D, ARHGEF7, FOS, USP48, DAPP1, CALHM6, SNX18, SOCS3, TBX21, RNF139, NDUFB4, DNPH1, GNG7, AP3D1, PLEK, FCGR2B, FCGR3A, FARP2, HLA-DPB1, SSH2, TOMM7, CAPN2, PLEKHA1, CELF2, DGKD, PDXK, GZMA, RGCC, SMCHD1, C12orf57, DUSP1, RPS19BP1, GPR183, UBE2J1, CLK1, FGFBP2, DUSP5, SGK1, RPS27L, GSTP1, PTPN1, TPM3, BSG, POU2F2, CD63, SEMA4A, LRRK2, PIKFYVE, AUTS2, SCFD1, ATP1A1, HAX1, LOC124903372, MAN1A1, MAP3K8, SND1, H2BC4, TMEM147, FBH1, EIF4G1, MFF, HSPA5, RPL36AL, SLC38A11, KDM5D, OS9, TSPAN13, CKAP4, NDUFA6, SNX9, TLE5, DERL1, ITGA6, NUS1, MIF, ACTN4, H2AC6, TOX, RIC1, IFI27L1, SRP72, CCDC69, CD99, TNF, SETBP1, TNFRSF13B, KIF3B, CTSH, ST3GAL1, YIF1A, PRRC1, ZNF331, PTPN6, NDUFAF3, CD52, MARS1, MESD, INPP5F, LSP1, LTA4H, DAD1, S100A6, PRAG1, COX6B1, LCP1, ATP6V0A1, CD9, NUP88, FCHSD2, ANKRD44, CHPT1, FBXW7, NDUFA13, ZFP36, PELI1, ADRM1, KLF6, SCARB2, CYBA, PGM3, GEN1, UBE2G1, MAP7D1, VAMP5, OTUD1, RPS28, HCK, ACTB, KHDRBS2, TCTN1, TMLHE, PPA1, APPL1, TMED2, TAGLN2, KLF7, ADAM19, PABPC4, CD164, RPL11, ST6GAL1, DUSP2, SKAP1, SEC24A, UBXN4, TTC3, MT2A, SPCS1, LAX1, KLHL14, PSENEN, TNFAIP3, EAF2, PLAAT3, TMED5, TIMP2, OAS1, PHACTR1, HLA-DQA1, BPTF, CDK5RAP3, RB1, HCST, SDC1, MCEE, MAPRE2, IKBIP, S100A11, IL4R, SIAH2, TOR3A, TMEM107, JOSD1, NOTCH2NLA, CLPTM1L, ARHGAP25, SOX5, H1-2, RHOA, EDEM3, CLIC4, TMEM258, EEIG1, ADARB1, SLC7A1, HM13, EBF1, DENND1B, AKAP19, CADPS2, SEC61A1, NEK6, ANKAR, POU2AF1, RALGPS2, CIMAP1B, RPLP1, WDR83OS, RPL36, TRAM2, CEP128, STAP1, GZMB, NIBAN1, DTX1, PGRMC2, GAS6, SPATS2, ARRDC2, SORL1, PECAM1, HLA-DQB1, GPR18, HIP1R, SH3GLB2, PCNX4, TCP11L2, MARCHF3, RPS3, TMED9, SLAMF7, HSH2D, GMPPA, AKR1A1, LYN, SLC38A10, SEC14L1, SH3GLB1, CD48, ANKRD28, SELENOS, SRPRB, WDR74, ELOVL5, RASA2, PTCH2, TYROBP, TUBB6, TLE3, RUBCNL, P2RY8, C1GALT1C1, FCER2, ERN1, MX1, SEMA7A, SERP1, UHRF2, COPG1, FAAH2, LTB, ITGB7, SSBP2, PTPRK, MGAT2, OGT, RPS27A, GSTK1, NDUFB7, RASGEF1B, SAMSN1, CBLB, SNX8, GLCCI1, RILPL2, HLA-DRB1, PHF20L1, EPRS1, REL, CCDC141, MEF2A, HEATR5B, BACH2, MAGED1, ZNF460, LARP1B, SURF4, TBC1D1, CSNK1E, SSR1, TTN, CNPY3, KRTCAP2, FAM53B, SNX29, PLD3, EDF1, RORA, ISCU, RPL39, PDIA6, OSTC, NOP58, PIGB, HYI, NCOA7, ZBP1, PDIA5, PLCL2, NDUFAB1, KLHL6, KLF4, CKAP2, DNAJB1, GALNT2, TYMP, NR4A3, MLEC, NENF, PRDX4, CMSS1, BCL7A, CDK14, SARAF, YIPF2, CDK13, RNASE6, AFF3, CAPG, ANXA2, AKAP13, GNLY, PLAC8, COX6A1, EHD4, SELENOK, RAB30, ARMCX3, CD19, PFN1, PER1, LBH, FDPS, TXNDC15, ATP11B, TP53I11, INPP4A, SEC11A, LITAF, MICAL3, CD27, PRF1, TMEM238, COL4A3, SLC9A7, CD83, ACBD3, NCF1, MEF2C, SLC12A6, SAT1, OTULIN, IGF1, PDE4B, ARPC1B, RPS27, PSME2, NDUFA11, CRELD2, POLH, TUFM, CD69, CHCHD2, NIBAN3, YIPF3, FIS1, MYL12A, PRKCB, XBP1, FCRL3, TPD52, ZBTB10, APOL2, HID1, TP53INP1, FCRL2, RPL3, NDUFB6, LDHA, GABARAPL2, SELPLG, CASP9, PSMB9, AP3S1, SYVN1, PCSK7, IFNAR2, RTN3, NSD3, WDFY4, FNDC3B, SSR4, TAGAP, PTGES3, PTGDS, DNAJB9, SLC7A5, PDIA4, MGST3, CLIP1, SIL1, SCIMP, SDF4, SLC38A1, ABCB9, CST7, DEK, NUCB2, ACADVL, CLEC2B, B4GALT3, RFTN1, IFI6, PTPN12, SRP54, BST2, CCDC167, NOTCH2, EEF1A1, ADA2, PIP5K1B, RASGRP1, EIF2S2, AURKAIP1, PARP14, ATP5F1D, SYNGR2, PPP1R14A, SEC13, COL19A1, PLP2, SH3BGRL3, WARS1, FAS, ABCB4, DERL2, ANAPC11, RPS29, RPS15A, ZDHHC21, SRGN, AGO2, LMAN2, PTPN22, DNAJB11, MEI1, SLC38A5, SEC63, MDM4, EGR1, EIF2AK3, MYO1D, RAB31, GOLGA3, NAPA, GDI2, SCNN1B, PKM, JUN, MTSS1, TAPBPL, HSP90AA1, CRIP1, CIB1, IFI30, CLN8, KLF13, GSAP, ZBTB32, VPS37B, AP3B1, RAB29, CTSD, SIDT2, EIF5A, SRM, PQBP1, PNPLA8, CISD2, PIK3IP1, JAZF1, CD79A, IRAG2, ARF1, PPP3CC, ITGB2, MGAT5, PREB, CEMIP2, GYPC, TNFRSF1B, UBA5, PSAP, TRAM1, ISOC2, CD37, RASGRP3, DNAJC3, HYOU1, SRPK2, RERE, VSIR, FOXO1, SP100, MOGS, CLEC17A, ATP5PF, HLA-DMB, SF3B5, UBE2N, IRF4, REEP5, PRKCE, SDF2L1, LILRB1, ISG20, ABCA1, NLRC5, LDLR, GAPDH, ALKBH7, EEF1B2, ARL6IP5, IQGAP2, HIPK2, SCPEP1, CD55, CD86, IFNLR1, UBAC2, ATP6V0B, JARID2, CCR7, RPLP0, STRBP, TNFRSF17, SURF1, UFM1, UTRN, ATP2A2, FGD2, CANX, LY9, FCMR, DENND2C, NHERF1, ETS1, LMNA, KAT6B, ANKRD36C, GRAP2, CDK6, NEIL1, ITGB1, HECTD4, ACP5, YBX3, GMDS, COPB2, DMXL1, BSCL2, NME2, SLAMF1, ATP5IF1, H2AC11, MYDGF, CHCHD10, RAC2, LAP3, TUBA1A, MYL12B, GARS1, SMAP2, TECR, SEMA4B, ATOX1, NFATC2, LPIN1, LILRB2, AGTPBP1, TMEM167A, VASP, TCL1A, H1-10, DERL3, NDUFB11, TMEM208, IL6ST, MRPL51, PCDH9, CLEC2D, CD38, CHID1, TMED4, RRAS2, PRKX, VIM, CUTA, MGAT1, UAP1, SRSF9, CLIC1, SP140L, CALU, KLF3, PAX5, RNF181, MTMR10, MBNL2, FUT8, BACE2, GUSB, FAM117B, ATF7IP, SERPINB1, RPL14, CD44, WIPI1, CLINT1, CD79B, JTB, DDX21, CFLAR, ITM2C, RBM38, MZB1, MYO9B, MANEA, STAG3, PIK3CG, ANKRD13A, HMCES, KDM4C, C12orf42, JSRP1, PRKCSH, NETO1, TPST2, CCPG1, MAP4K3, P4HB, ICAM1, FAM3C, B9D1, HERC2, KDELR2, CCDC88A, CCNC, PERP, S100A10, NMRK1, GRAMD1C, RABAC1, NT5DC2, PSMB3, TMEM263, CD82, USP12, TENT5C, GLA, CYRIA, PIGT, NUGGC, EHBP1L1, TM9SF1, COPZ1, SLC16A7, PTPRJ, HSPA13, CHMP1B, TPI1, ZNF10, RHOB, MIDN, SMC6, APOL6, ICAM2, ATF5, N4BP2, NPC2, HMGN3, E2F5, MPEG1, DPP7, PRELID1, RPS21, ITGAX, KCNN4, PMM2, TRMT112, PLEKHA2, SEC61G, MGAT4A, GABARAP, NARF, CSK, PLPP5, RANBP2, S100A4, NFKB1, ANAPC5, CCL4, LBR, CD72, ADAP1, MCUR1, HSPA1B, TMBIM6, GPR137B, CORO1A, WSB1, NEB, EEA1, BIRC3, TFEB, SERPINB8, NIN, COL4A4, PARM1, TBXAS1, DDIT4, GABBR1, PPFIBP2, DSTN, P2RX5, SAMHD1, ST6GALNAC4, HSPA8, FOXO3, RPL32, MS4A7, ATP5F1A, HGSNAT, SLC39A7, UQCRQ, VCP, IL10RA, ARSA, TLE1, SYT1, IFITM1, SLC1A4, ARHGAP24, KLF2, ADD3, IFI27L2, FBXW5, SEL1L3, BTG1, OPN3, CHST15, ZNF664, CTSW, MARCKS, AIM2, RUNX1, SEC31A, CLMB, HIGD2A, NR4A2, PLEKHG1, ITPR1, ERGIC3, SPCS2, ELOB, BCAS2, PSMD8, SYNE2, HVCN1, AFF1, FDX1, SPN, MZT2B, BORCS5, SERF2, ZCCHC7, IDS, RPLP2, CD84, TTC7A, CYB561A3, FKBP5, RAB8B, ZEB2, LRPAP1, ARL1, AFDN, NFATC3, ELL2, CCDC107, CPNE5, FKBP14, ICAM3, FTL, LAPTM5, BMP6, PSMB5, PMEPA1, ACAD11, NDUFC2, MYADM, EIF2AK4, POLR2L, CFAP54, MCL1, ATP5MF, SLFN11, LIMD2, TMT1A, RALY, STT3B, CYTH4, TMED10, TMSB4X, USO1, LMAN1, NME1, ARHGAP18, CEP104, RRBP1, SEL1L, COX5B, REXO2, CITED2, RGS1, TAPT1, IDH2, PPP1CB, PARP15, JCHAIN, TXN, HLA-DOA, TACC1, CD247, DDOST, MANF, ATXN1, ALG2, MCOLN2, COX5A, ERLEC1, PCED1B, GOLPH3, CSTB, C11orf24, CD70, HSP90B1, MRPS24, OSBPL3, SIPA1L1, ARFGAP3, HLA-DPA1, RAPGEF6, RHOH, SEC23B, GLRX, RNF149, RPL30, SLC1A5, ANKRD36B, TMEM123, MTDH, ZBTB16, KIF21A, ATP10D, EDEM2, CXCR4, ADGRE5, KDM4B, ATRAID, CD24, COCH, KIAA0040, TUBB, MACROD2, AKT2, ITSN2, GRB2, ARID3A, SLC25A29, COPE, PDIA3, GUK1, FKBP11, TSPAN3, BHLHA15, HYCC1, ARL4D, GCNT1, SFMBT2, HLA-A, KLRD1, MPC1, ATP5MC3, MACF1, KDELR1, TMEM273, KYNU, TET2, SIGLEC6, CCDC50, CDV3, NRIP1, PHF10, CIITA, GNG5, TEX9, METRNL, PTPRC, PYHIN1, HSD17B8, CREM, B2M, SNTB1, GLT8D1, SKIL, CLN6, TNFSF9, DCPS, DBNL, CD74, AREG, STAMBPL1, H2AZ2, HLA-B, LY6E, GUCD1, SNX5, TPM4, SH3BP2, PRDX5, LYST, EDEM1, CD59, RNF141, KMO, YPEL5, NUCB1, PTGER4, USP36, RAPGEF2, SCYL1, TVP23C, ZNF318, PRDM1, SLAMF6, RPS14, SIPA1L3, TSPO, GAB1, WDFY2, FGD4, TCF7, BACH1, ATP2B1, PDK1, MCTP2, PACS1, TIFA, PPIB, NRDC, SLC44A1, SPAG4, LY96, SEC61B, B4GALT1, ARMH1, RPL27A, PEBP1, ROMO1, MDM2, DPEP2, MBNL1, NDUFB10, C1orf162, VAV3, GFPT1, PIEZO1, CAMK2D, IFI35, RGS2, ATF4, CD7, SESTD1, TMEM131L, IDI1, SPON2, CDKN1A, KCNA3, MXI1, USP8, HSPB1, SUB1, TFEC, SSPN, RPS25, HERPUD1, SESN3, COMTD1, DNAJC1, RRM2B, DPYD, DNAJC4, CD22, FGR, GORASP2, ANK3, BASP1, NDUFS6, SGPP1, CCNG2, PALS2, MTHFD2, FCRLA, THEMIS2, HLA-DRA, TXNDC5, SHMT2, IL6R, ETV6, GSTM2, RPS18, GRN, SESN1, TSPYL2, TMEM214, LIME1, ELL, SLC2A3, KDM6B, NANS, BMP8B, ZBTB38, VKORC1, SMAD3, RPN1, SYK, PRDX2, KCNK6, SELL, P2RX1, HSP90AB1, H1-4, ARF4, TRIB1, DPM2, CDK2AP2, FNBP1, TXNDC11, LGALS3, CSGALNACT1, HLA-C, ANXA5, SATB1, UBC, MAN1A2, IFT57, EMP3, SEC62, ACTG1, SRPRA, H1-3, TMEM39A, SLA, PIM2, ATP8B2, AQP3, PRCP, DAAM1, SFT2D2, COXFA4, NIPAL2, SSR2, PRDX1, FOXP1, PLAAT4, PIM1

Column: 41590_2026_2596_MOESM7_ESM.xlsx-Supplementary_Table_4c-Unnamed_2
Genes (1221): SPATS2, DDX21, TET2, MDM4, PRDX5, TRAM1, CD69, TMEM263, PLAC8, MAPRE2, VIM, DDIT4, EDEM2, PSENEN, AFF1, HCK, PELI1, MYL12A, GOLPH3, LY9, TSPAN13, MT-ND6, GOLGA3, RHOH, VAMP5, N4BP2, LSP1, TUBA1A, ERLEC1, RPL3, SELL, PIM2, B4GALT3, APPL1, VSIR, RPS28, RPL39, SERF2, SEC31A, UBA5, CKAP4, CD59, MTMR10, H2AC11, SEC61B, CHPT1, SLC7A1, MEF2A, RAB30, HYOU1, GSTK1, CIB1, GABBR1, STX11, RNASE6, SSR3, HSPA5, SAT1, FAAH2, JOSD1, POLR2L, MAPKAPK2, PRDX2, TMED4, CYB561A3, COPB2, SEC62, KCNH8, VPS37B, DPEP2, ACTN4, MARCHF3, ARL4D, COXFA4, CADPS2, ADARB1, KLF7, FUT8, GPR183, PDIA6, LHPP, PPP3CC, TCTN1, ARMCX3, CARMIL1, SLC39A7, HLA-C, PIP5K1B, ARF1, FAS, SPCS1, TACC1, SGK1, AKT2, NT5DC2, TPM4, DERL1, HLA-DMB, POU2AF1, UBE2G1, S100A4, IFNAR2, MAP3K8, TXNDC11, DUSP5, MYDGF, FAM53B, EDEM3, USP36, HYCC1, NDUFS8, PTGER4, IER3IP1, NCK2, BACH2, TPD52, HERPUD1, TENT5C, TOMM7, ARMH1, CLINT1, MANEA, MTDH, CLIP1, DAPP1, LRRC59, WDFY2, FNBP1, ITGB2, PTCH2, RGS1, P2RY8, AKR1A1, IFI27L1, RRBP1, MGAT4A, SIGLEC6, PIK3IP1, BCKDK, CD82, PRDX1, NCF1, RNF141, INSR, AGO2, MIDN, RIN3, MBNL2, C1orf162, RABGAP1L, MGST3, PERP, TCP11L2, ANKRD44, LARP1B, TOR3A, GEN1, FCER2, AIM2, SESN3, KDM4B, CHCHD2, GLA, EIF2AK3, ANKRD36B, ZFP36, UBALD2, FAM117B, OSTC, RABAC1, SCNN1B, GNA12, SRP72, CAPN2, RBM38, B9D1, PGRMC2, ROMO1, ETV6, FGD2, IFT57, MIF, RPS6, BACE2, UBXN4, STT3B, CD47, IL6ST, TIFA, ATRAID, EIF5B, CD48, AGTPBP1, CALR, CDK5RAP3, DNAJC3, SLC12A6, NSD3, CCDC88A, NOTCH2NLA, PREX1, SH3GLB2, TMEM147, GAB1, SIK3, NDUFB6, TMED5, PPFIBP2, NIBAN3, ATP1A1, RFTN1, RPS18, ADD3, ZNF331, BORCS5, RUNX1, SSH2, SRPK2, BIRC3, TMED2, IL6R, USO1, NETO1, ATP5IF1, HLA-DRB1, CYRIA, ANAPC11, RRAS2, GLT8D1, GAS6, ST6GAL1, NEB, KCNN4, CRELD2, STAMBPL1, STX5, ITSN2, DAAM1, YBX3, SYNGR2, IER5, CD70, NIBAN1, CCPG1, AFDN, ACTB, AKAP19, EIF4G1, TCF7, BLOC1S2, MEF2C, H1-2, HMCES, NDUFAB1, TP53I11, CCNG2, RPS19BP1, ATP5F1D, BAZ2B, CKAP2, TTN, ATF4, MCOLN2, PRDM1, BPTF, ATP5MK, SDF2L1, PLEKHO1, SSR2, SURF4, MPEG1, MAP4K3, SNX18, H2AC6, SSR1, PMM2, CYTH4, SYT1, GPR137B, CD9, LAIR1, PDXK, ATP5MF, RILPL2, CCDC141, COTL1, PSMB5, CHST12, JSRP1, IQGAP2, GYPC, TLE3, FGR, PEBP1, MCL1, TLE1, RAB31, ZNF318, SOCS3, CMSS1, NRIP1, LIMD2, SRGN, GMPPB, ASAH1, PIP4K2A, SELPLG, H1-10, WSB1, SERPINB8, EAF2, IDH2, SMC6, CHST2, GNG5, NDUFC2, FBXW7, FCRL3, RPS27A, GSTP1, CREB3L2, PLD3, RERE, EEF1B2, ALG13, CISD2, NDUFA6, PSMB1, ENC1, LMAN1, PER1, TMEM208, CD84, EDF1, CASP9, RAPGEF2, STT3A, ITGA6, MOGS, RALY, FNDC3B, CLECL1, CD38, EBF1, TUBB6, HLA-DPB1, MYL6, PCED1B, CLN8, NARF, TUBB, COMTD1, RPS27L, PDK1, MCTP2, SEC11A, MANF, FOS, RGS2, MGAT2, HAX1, PRDX4, CHPF, ARL1, SPCS2, FBH1, TEX9, REL, ZNF10, UTRN, P2RX5, PLEK, HSP90AB1, PFN1, LBR, ICAM2, BTLA, RGCC, COX5A, GUK1, SYK, HLA-DQB1, TMEM107, YIF1A, SNX8, CAMK2D, SELENOS, NUCB1, KHDRBS2, KLF2, SMAP2, SLAMF7, CAPG, KCNK6, GCNT1, IQSEC1, P4HB, LAX1, PLAAT3, TOX, SNX5, DBNL, ZNF664, EIF5A, HLA-DRB5, ATP5MC3, TMLHE, ATF7IP, OAS1, MX1, RPN2, BSG, SDC1, EHD4, RNF139, PCSK7, MZB1, ZBP1, PTGES3, FCRLA, ITGAX, THEMIS2, PNPLA8, NXPE3, KDM5D, MRPL51, MAGED1, SPON2, LAPTM5, SLC33A1, CITED2, ATXN1, EEA1, ELL2, PRKCB, CBLB, EEF1A1, DAP, EMC7, CD22, CEMIP2, PIEZO1, ACAD11, CD86, TMEM205, S100A10, YIPF3, SLC38A10, SERPINB1, CDC42EP3, SDF4, CD164, MAN1A1, TBXAS1, MS4A1, LYST, RUNX2, ARFGAP3, CTSH, HSPA13, FKBP2, SELENOM, LPIN1, FKBP5, AP3B1, LDHA, GLRX, EMP3, CHST15, BHLHA15, TUFM, PRKX, ARHGAP24, WDR45, TECR, MCEE, FCHSD2, KMO, ACBD3, CD58, KDELR1, GMDS, USP48, GUSB, RUBCNL, CPEB4, HLA-A, KCNA3, COX7A2, GABARAP, ANKRD28, SEC14L1, RPLP0, NCOA7, RPS15A, GNLY, BST2, HCST, CSF2RB, TMSB4X, OTUD1, TRMT112, TBC1D1, BCL2L11, CD247, RAPGEF6, CXCR4, EPRS1, CTSW, ZEB2, ATF5, NPC2, TEC, SAMSN1, PHF10, MEI1, MDM2, TM9SF2, GSAP, NIPAL2, LILRB1, TAPBPL, CFAP54, HSPA1B, PLPP5, NR4A3, FNDC3A, NME1, TYMP, ANKRD13A, KDM4C, MS4A7, BTG1, RPL27A, ANKAR, GRN, CPNE5, CHMP1B, OPTN, ACP5, TSPAN3, BSCL2, HSPA1A, CD99, P2RX1, CREM, SEC24A, NDUFA13, SLAMF1, MPC1, PIKFYVE, DERL2, RAB8B, PHF20L1, LAP3, USP12, JCHAIN, CLN6, RNF181, SIPA1L1, CASP10, TTC3, SEC11C, PARP14, SH3BGRL3, ALG2, CD24, JTB, FBXW5, SEC23B, SPN, NOTCH2, KRTCAP2, NME2, JARID2, COX6A1, MACROD2, FCGR2B, TAGAP, HLA-DQA1, OTULIN, CHCHD10, CDKN1A, NR4A2, PARP15, MBNL1, TPI1, RASA2, FDPS, OPN3, GDI2, MZT2B, GRB2, TNFRSF13B, ARL6IP5, VKORC1, HIGD2A, CD83, SETBP1, VCP, AQP3, COMMD3, TNFRSF1B, NOP58, UAP1, SH3GLB1, PLAAT4, HSPB1, TMEM131L, RPL30, PIGB, SLFN11, SLC1A4, SURF1, HEATR5B, CDK6, CNPY2, TFEC, RB1, C12orf42, TFEB, IKBIP, CSGALNACT1, HLA-B, ICAM3, NDUFA11, PAX5, RIC1, SNX29, DNAJC4, DGKD, ZNF706, NUP58, CCNC, SSBP2, ADK, NHERF1, SIDT2, UBC, PCDH9, HLA-DRA, CNPY3, RPL36AL, SSPN, C1GALT1C1, MYO1D, CLMB, TAP1, OS9, LGALS3, SFT2D2, IFITM1, TTC7A, LCP1, BMP8B, CORO1A, NUCB2, ADGRE5, ANKRD37, CSK, HGSNAT, SOX5, ZNHIT1, CD200, MLKL, HDLBP, KLF6, TMED9, TNFAIP3, IL10RA, PSMB9, ATP5PF, HYI, PACS1, CD27, SEC63, DENND2C, KAT6B, CD37, GZMB, REXO2, ANXA2, NMRK1, PTPRJ, PDIA4, PRELID1, IFI27L2, CLIC1, PLEKHG1, MXI1, LGALS1, FTL, ISOC2, TAPT1, NDUFB4, GRAP2, CRIP1, DEK, LRRK2, KDM6B, CDK2AP2, DNPH1, EGR1, JUN, HSP90B1, COPE, MGAT1, BCL2A1, ITGB7, ZCCHC7, ITPR1, PYHIN1, CCL5, LDLR, SLC35B1, SARAF, SPAG4, PLP2, RRM2B, SGPP1, KLHL6, DUSP1, ARHGEF7, TRAK2, SCFD1, ZBTB10, SAMHD1, SC5D, WARS1, GLCCI1, GSTM2, WDR74, CYBA, ATP11B, MRPS24, KLHL14, PARM1, KLF3, SELENOK, SFMBT2, CIITA, SUB1, CCDC107, H1-3, PHPT1, TXN, SLC1A5, LTB, DPYD, BACH1, FDX1, H2AZ2, FCMR, SLC11A1, ADA2, SEC13, PIM1, TPST2, STX7, SMAD3, PLCL2, PRAG1, CEP104, PSME2, NFATC2, RPS21, SLC9A7, NUP88, TYROBP, RPL36, PGM3, C12orf57, SRPRB, FKBP11, PSMB3, DTX1, SCIMP, SLC7A5, VASP, CCDC144A, GZMA, SRSF9, NDUFA1, NAPA, RASGRP1, PRCP, INPP5F, PCNX4, EIF2S2, RPS3, DSTN, TMED10, PPP1R16B, SEL1L, LY6E, CARS1, SEMA4A, PDE4B, HSH2D, SPCS3, DAD1, STAG3, SEC24D, TPM3, REEP5, SESTD1, TENT5A, PMEPA1, CLK1, CD55, CUTA, BCL11A, CDV3, LIME1, MANBA, PDIA5, CCDC167, RANBP2, KIF3B, LMNA, B2M, MESD, TRIB1, MCUR1, IFNLR1, SCPEP1, ATP2A2, AHNAK, LBH, SYVN1, SLC38A1, UHRF2, DNAJB1, SEMA4B, RPS20, CLPTM1L, SCARB2, GFPT1, SERP1, SF3B5, TM9SF1, CST7, CCR7, TAMALIN, DNAJB9, SIL1, SRP54, NRDC, CADM1, RTN3, SEC61A1, NEK6, TLE5, GALNT2, IL4R, PTPN12, MICAL3, STAP1, IRAG2, ANKRD36C, TMEM140, CD74, MFF, TMEM238, IDS, SNX2, FGD4, ATF3, CALCOCO1, RASGRP3, CLEC17A, SKAP1, SATB1, AREG, CCL4, ANXA5, KDELR2, AP3D1, SH3BP2, FAM174A, ACADVL, RPL11, ACTG1, IFI30, CD52, SLC3A2, KLF13, TMEM273, RHOB, COX5B, AARS1, CALHM6, RNF149, SEL1L3, XRN1, VOPP1, CDK14, TNFRSF17, APOBEC3G, PIK3CG, IDI1, CIMAP1B, NEIL1, NFKB1, TXNDC15, PLEKHA1, DENND1B, MPST, NANS, CLEC2D, ISCU, FOXP1, UBAC2, CCDC69, E2F5, PDIA3, PIGT, ATP10D, RPL14, METRNL, ARPC1B, NDUFB10, SLC38A5, ATOX1, ZDHHC21, FIS1, USP8, ARHGAP25, SLC38A11, ST6GALNAC4, TCL1A, FCGR3A, RAB29, YIPF2, MTPN, ATP8B2, RCSD1, PECAM1, DNAJC1, OGT, PLXNC1, RHOA, CSTB, FGFBP2, HMGN3, AFF3, TMEM214, MTHFD2, PKM, PTPRK, SLC17A9, ICAM1, CD19, CD79A, STRBP, CFLAR, ZBTB38, PRKCSH, CTSD, HIP1R, PLEKHA2, LYN, CCDC50, B4GALT1, ANAPC5, SORL1, FCRL2, ERN1, SNX9, TMEM59, GMPPA, PRRC1, AURKAIP1, ST3GAL1, GABARAPL2, WDR83OS, RPS29, DMXL1, RAC2, ARF4, XBP1, OST4, FOXO1, CD79B, AGPAT5, ZBTB16, KIAA0040, SLAMF6, SKIL, HSD17B8, DCPS, HM13, SIAH2, ARHGAP18, TSPYL2, AKAP13, FAM3C, PPIB, TIMP1, SIPA1L3, LY96, LTA4H, NENF, HSPA8, NIN, BCAS2, S100A6, KIF21A, DERL3, CD7, UBE2J1, GNG7, ATP6V0B, TMBIM6, TMEM167A, IRF4, CEP128, ADRM1, SEC61G, ALKBH7, IFI6, GPR18, SHMT2, RPLP2, INPP4A, TSPO, RPN1, SEMA7A, MYADM, ELL, SND1, CHID1, IFI35, BCL7A, ETS1, PTGDS, MARCKS, SAR1B, KYNU, PABPC4, KLF4, CELF2, TNFSF9, SCYL1, ADAM19, TRAM2, NDUFB7, CD63, TMT1A, ARSA, PRKCE, GAPDH, PTPN22, CD44, SYNE2, SLC44A1, PSMB6, TP53INP1, PPA1, NRROS, RPS12, PTPN6, MGAT5, HLA-DPA1, RALGPS2, GOLGB1, APOL2, SMIM14, DNAJB11, CANX, MYO9B, HVCN1, OSBPL3, NFATC3, ATP2B1, SLA, NDUFS6, TXNDC5, EHBP1L1, ARID3A, CDK13, FCRL1, HERC2, TAGLN2, EIF2AK4, SP140L, GORASP2, CLEC2B, PHACTR1, SRPRA, UQCRQ, GRAMD1C, TOP6BL, TMEM39A, SESN1, ZNF460, P2RY14, GUCD1, NDUFAF3, BASP1, EEIG1, MTSS1, PSMD8, ANK3, SMCHD1, TIMP2, CALU, CASP3, TNF, SNTB1, ADAP1, NUGGC, RASGEF1B, RPS14, APOL6, VAV3, TMEM258, TRIM38, IGF1, LILRB2, ITM2C, BMP6, RPS25, ATP5F1A, FOXO3, BTG2, COL4A3, SRM, AP3S1, NKG7, CDCA7L, RPLP1, RAB6A, DUSP2, POU2F2, DDOST, PPP1R14A, CSNK1E, POLH, LMAN2, HECTD4, CLIC4, ELOB, SSR4, ARCN1, COPZ1, ISG20, MLEC, WEE1, HLA-DOA, GLUL, YPEL5, PTPRC, RPL32, UFM1, LRPAP1, LITAF, PPP1CB, NLRC5, ATP5MG, TXNL4A, ALG5, MAP7D1, DPP7, COX6B1, COL19A1, RORA, RPS27, EDEM1, TBX21, COL4A4, MACF1, ERGIC3, FCRL5, H1-4, SP100, ABCB9, HID1, SLC16A7, CD72, ITGB1, PQBP1, NDUFB11, MAN1A2, ABCB4, ATP6V0A1, ARRDC2, MYL12B, MT-ND5, HIPK2, AUTS2, MT2A, UBE2N, PXK, PTPN1, DPM2, TMEM123, WIPI1, HSP90AA1, COPG1, COCH, S100A11, APLP2, IRAK1, ABCA1, FARP2, ZBTB32, GANAB, SLC25A29, C11orf24, NUS1, PRF1, SLC2A3, FKBP14, JAZF1, PREB, ELOVL5, TVP23C, PSAP, WDFY4, KLRD1
